Paper: PMC1325018
Source: Rummagene, which extracts columns of genes from supplementary tables. Genes are given as human symbols even where the study used another organism, and not in the table's order.

Column: gki1012.nxml--ARE-BPs
Caption: have been studied either with respect to the changes in mRNA stability or translation, (**Table 2**)  Effect of ARE-BPs on the stability and translation of ARE-containing mRNAsAUF1HuRHel-N1HuDTTPBRF1TIA-1KSRPCUG-BP2NucleolinTINOPAIP2
Genes (7): KHSRP, TIA1, MEX3D, BRF1, PAIP2, CELF2, HNRNPD
